Paper: PMC11466302
Source: Rummagene, which extracts columns of genes from supplementary tables. Genes are given as human symbols even where the study used another organism, and not in the table's order.

Column: fendo-15-1464803.nxml-Table_2-Gene
Genes (36): AMH AMHR2 ANKRD31 BMP15 BMPR1A BMPR2 DMC1 ESR1 FIGLA FOXO3 FSHR GDF9 HFM1 INHA LHCGR LHX8 MCM8 MCM9 MEIOB MEIOSIN MND1 MRPS22 MSH4 MSH5 NANOS3 NOBOX NOTCH2 NR5A1 PGRMC1 REC8 SMC1B SOHLH1 SOHLH2 STAG3 SYCE1 TP63

Column: fendo-15-1464803.nxml-Table_3-Gene
Genes (14): AR BRCA1 EXO1 FANCM GATA4 GJA4 INSL3 POLR3H PRDM9 PSMC3IP RAD51 SPATA22 STRA8 WT1
